Paper: PMC6754383
Source: Rummagene, which extracts columns of genes from supplementary tables. Genes are given as human symbols even where the study used another organism, and not in the table's order.

Column: 42003_2019_594_MOESM3_ESM.xls-Mtb_Inflammatory-Immune_genes-Unnamed_1
Caption: a disparate transcriptional response relative to those infected with the other Mtb strains (Fig. **1**)  Supplementary Data 1
Genes (65): LPL MRC1 KLF4 CDC42 HMOX1 EREG POU2F2 CEBPB SH2D2A ALOX5AP PLCL2 DUSP1 KLRC1 CXCL2 CXCR5 AIF1 OAS3 C1QA IL11 IFIT2 FOS ACKR4 RIPK4 NRG1 LYZ TPO S1PR3 HLA-DRA EDNRB STAB1 MMP10 IDO1 GDF15 CXCL3 IFI44 ISG15 IRAK3 LILRB3 IFIH1 GADD45A IL23A NFX1 ATF3 CCL20 CXCL10 CCL18 ZFP36 PDK4 SPIB COL4A5 KIT HMGA2 VCAM1 ARRB1 IFIT1 PLIN2 TP53 PER1 PTGS2 CAMP CD36 EDN2 NOG BLNK SH2D3C

Column: 42003_2019_594_MOESM3_ESM.xls-ΔdosRInflammatory-Immune_genes-Unnamed_1
Caption: a disparate transcriptional response relative to those infected with the other Mtb strains (Fig. **1**)  Supplementary Data 1
Genes (68): GDF15 IFIT2 CAV3 TNFRSF6B COL3A1 JUNB EFS TULP1 ZBP1 ISG15 AQP3 SPHK1 HDC TOP2A SLC10A1 ABR MECOM RNASE3 IFIH1 IFIT1 CYP4F3 ZFP36 FOS FGF1 FUT7 GATA5 IDO1 CCL20 RALGDS PER1 IL15RA FLT1 HDAC4 SLPI MMP14 NOS2 GADD45A CLCA1 DKK1 TLR4 PTPN22 KLRC2 IFNG BDKRB1 IL12B RGS16 IL23A CD27 IRF7 DOK1 EREG SASH3 ERN1 CXCL10 IL2 OAS3 GHRH KLF4 HTR2B COL18A1 ZNF671 HMOX1 TRAF5 CEBPB ASGR1 CCL11 ATF3 VTI1B

Column: 42003_2019_594_MOESM3_ESM.xls-ΔdosS_Inflammatory-Immune_genes-Unnamed_1
Caption: a disparate transcriptional response relative to those infected with the other Mtb strains (Fig. **1**)  Supplementary Data 1
Genes (265): CXCL14 TGM3 PLSCR1 LTC4S IVL PDE4C LGMN SLAMF1 TYMP HNMT PNPLA3 ORM1 PRKCB SPP1 GRSF1 ITGB8 SERPINE1 S1PR1 CCL3 IL18R1 SPHK1 HCAR2 IL33 PLAAT4 IFI30 VHL EDNRB TOP2A ACKR3 IL1RN MSR1 MYRF JAML A2M CCL5 HDC MMP1 FHL2 COL4A5 ACKR1 RIGI SELPLG FABP5 RETN BCL11B P2RY6 UCP2 EIF2AK2 PTGS2 MMP3 PIK3R1 HRNR MT1E NT5E CCL15 OAS3 GABBR2 CR1 NFAT5 IL11 CYTIP PML LGALS4 CSF3 PTGS1 INHBA RARB TNFSF13B EREG STX11 PLA2G5 ANGPT1 ADGRE1 CD19 CRIP1 GNRH1 KISS1R CXCL1 TUBB3 SEMA4D CCL8 BIRC5 CAV1 CKLF TK1 ZC3HAV1 CCNA2 IFIT1 CXCL2 BMAL1 VCAM1 NFKBIZ OPTN SGCA STC1 FGF1 AHNAK ID1 RRM2 DEFB1 CCL18 TGM2 SELENBP1 DHFR IL19 LDLR POLE2 FLG IFIH1 KLRC1 ICAM1 WNT5A SOD2 FCER2 NFKB1 ZAP70 GRIN3A CA12 SFTPD HDAC11 MX1 MYLK GHSR UMOD IL13RA2 BIRC3 CXCL11 TNF MMP9 PLCB2 FAIM IL23A PTGES FPR2 LEPR HOXA5 MMP19 CCN1 CCL4 SYNE2 HTR2B SERPINF2 MMP13 SLPI IL12B ADORA3 BDKRB1 PBX1 NPM2 CRYAB PTGDR RET TLR2 PLA2G4A MYD88 NFKBIA VIM CASR INSIG1 TP63 EGR2 MMP10 GLIS2 NPR1 TBXAS1 SPON2 KCNK2 SORBS1 CEBPA VCAN GJB2 CXCL6 IL5RA IRF7 ACTN4 HSH2D IFIT2 LIF MLANA PTGER4 CXCL10 CDKN1A TGFA IKZF1 PBK ALOX5 ISG20 NMI SAP30 TNFAIP3 DGAT2 HLA-DMB ACP5 E2F2 S100A2 TNFRSF21 IGFBP1 COL3A1 F3 PLIN2 CPN1 DHX58 EYA4 TIRAP ANGPTL2 PSMB9 ADAR SLC2A4 IDO1 IL18BP CCL19 DCT RRM1 PSMB8 APOBEC3G TEK IL1B KRT18 PLD1 TLR8 FGF3 CHI3L1 OAS1 PPARA KIT MEIS1 GCNT1 ENO1 IRF9 CPVL ISG15 TNFAIP6 ANXA1 SCP2 IL15RA DPYSL2 GATA3 AIM2 ELMO1 CCL20 FABP4 GZMA IL18RAP CAMK1D CXCL3 CHRNA10 LGALS9 CD300LF OASL TFPI C3AR1 TREML2 PRDX6 CD14 IFI44 POLE EBI3 COL4A4 OAS2 SESN3 APOBEC3F ACKR4 TNFSF11 LY75 STAT4

Column: 42003_2019_594_MOESM3_ESM.xls-ΔdosT_Inflammatory-Immune_genes-Unnamed_1
Caption: a disparate transcriptional response relative to those infected with the other Mtb strains (Fig. **1**)  Supplementary Data 1
Genes (60): GPR183 CLEC5A EFNB3 MPZL2 MSR1 CXCL11 OSM CFB MMP12 NPY1R CXCL10 GJB2 SPP1 IFNB1 IL15RA LYL1 IFIT2 CD200R1 BLK FLI1 APOBEC3G SLC6A6 PPARD USP18 NRP2 POMC IL12B KIT CADM1 CDKN2A IFIT1 PTN IDO1 ZFPM1 TNFAIP6 IL25 THRA CD48 PPBP MYLK CCL19 MS4A1 ADAM17 ROR1 STAP2 HSD11B1 RICTOR CXCL12 TK1 IFIH1 PIK3AP1 CARD11 BACH2 BLNK STC1 GNA12 NMI HGF CCL20 MAD1L1
